Gene lists read by software from the paper's tables and supplementary files (Rummagene). Names were converted to human gene symbols, whatever the organism studied; row order is not kept.

Genes (6): CHGA NPTXR VGF PTPRN2 VSTM2B C8G
Column: ACN3-6-698-s004.doc-0-Gene; ACN3-6-698.nxml--Unnamed_0
Caption: Discovery proteomics was performed as described previously13 and details are reported in Data **S2**  Data S2. Methods Table S1. Peptide specific settings of the PRM method. Table S2a. PRM settings: Peptide assay characteristics. Table S2b. Peptide quantification information. Table S3a. Differentially abundant proteins (n = 20) in symptomatic GRN mutation carriers versus noncarriers. Table S3b. Differentially abundant proteins (n = 9) in symptomatic versus presymptomatic GRN mutation carriers  Click here for additional data file

Paper: PMC6469343
